Source: Rummagene, which extracts columns of genes from supplementary tables. Genes are given as human symbols even where the study used another organism, and not in the table's order.

Genes (18): AGAP2, AHRR, AMDHD2, ATP6V0C, B3GNT9, C5, CADPS2, CCSER1, F2RL3, GFI1, HTR3D, MRTFA, PAX1, PPP1R3F, RNF112, TMPRSS3, ZFP41, ZNF605
Column: IJC-140-50.nxml--UCSC_REFGENE
Caption: the smoking‐adjusted association with lung cancer risk corresponds to a p values lower than **1**  “Top CpGs” in the two case‐control studies nested within the EPIC‐Italy and MCCS cohorts (discovery sets)CHRFLJ42875GFI1HTR3DFAM190AAHRRCADPS2ZFP41C5AGAP2LOC100130776ZNF605AMDHD2ATP6V0CB3GNT9RNF112ZNF137PAX1TMPRSS3MKL1PPP1R3FF2RL3

Paper: PMC5731426
